Paper: PMC10757423
Gene lists read by software from the paper's tables and supplementary files (Rummagene). Names were converted to human gene symbols, whatever the organism studied; row order is not kept.

Column: iead110_suppl_supplementary_tables_s1-s4.docx-2-Locus_ID
Caption: water. RPS18 was used as a reference gene. The primers used in this study (**Supplementary Table S1**)  Click here for additional data file
Genes (7): MT-CYB, MT-ND2, MT-ND3, MT-CO2, MT-CO3, MT-CO1, MT-ATP6
